Source: Rummagene, which extracts columns of genes from supplementary tables. Genes are given as human symbols even where the study used another organism, and not in the table's order.

Genes (5): IL6 IL1B CXCL8 VEGFA GAPDH
Column: cimb-47-00055.nxml-Table_1-Gene

Paper: PMC11840279
